Paper: PMC13577100
Source: Rummagene, which extracts columns of genes from supplementary tables. Genes are given as human symbols even where the study used another organism, and not in the table's order.

Column: v1.xml-Table_1-Target
Genes (7): TLR2, RIPK3, NLRP3, AIM2, TLR9, TLR7, TLR4
